Paper: PMC7448569
Gene lists read by software from the paper's tables and supplementary files (Rummagene). Names were converted to human gene symbols, whatever the organism studied; row order is not kept.

Column: Supplementary_Data2.xlsx-Supplementary_table_2-Table_SII_Definitions_of_gene_abbreviations_in_Figure_4
Caption: related functions to pathways based on the KEGG analyses. Gene abbreviations are defined in **Tables SII**  Supporting Data
Genes (96): ATM, BCL10, BCL2, BCL2A1, BCL2L1, BCR, BIRC2, BLNK, BTK, CARD10, CCL13, CCL19, CCL21, CCL4, CD14, CD40, CD40LG, CFLAR, CHUK, CNTF, CSNK2A1, CXCL12, CXCL13, CXCL2, CXCL8, CYLD, EDA, EDA2R, EDAR, EDARADD, EGF, ERC1, GADD45A, ICAM1, IKBKB, IKBKG, IL1B, IL1R1, IRAK1, LAT, LBP, LCK, LOC102723407, LTA, LTB, LTBR, LY96, LYN, MALT1, MAP3K14, MAP3K7, MEMO1, MT-CO2, MYD88, NFKB1, NFKB2, NFKBIA, NGF, PARP1, PIAS4, PIDD1, PLAU, PLCG1, PLCG2, PRKCB, PRKCQ, PTGS2, RELA, RELB, RIGI, RIPK1, SYK, TAB1, TICAM1, TICAM2, TIRAP, TLR4, TNF, TNFAIP3, TNFRSF11A, TNFRSF13C, TNFRSF1A, TNFSF11, TNFSF13B, TNFSF14, TRADD, TRAF1, TRAF2, TRAF3, TRAF5, TRAF6, TRIM25, UBE2I, VCAM1, XIAP, ZAP70

Column: Supplementary_Data4.xlsx-Supplementary_table_4-Table_SIV_Definitions_of_gene_abbreviations_in_Figure_6
Caption: functions to pathways based on the KEGG analyses. Gene abbreviations are defined in Tables SII–**IV**  Supporting Data
Genes (73): ANAPC5, CASP3, CCL11, CCL17, CCL2, CCL20, CCL7, CEBPB, CHUK, CSF2, CSF3, CXCL1, CXCL10, CXCL2, CXCL5, CXCL6, CXCL8, DEFB4A, ELAVL1, FADD, FOSB, GSK3B, HSP90AA1, IFNG, IKBKB, IKBKE, IKBKG, IL13, IL17A, IL17B, IL17C, IL17D, IL17F, IL17RA, IL17RB, IL17RC, IL17RE, IL1B, IL25, IL4, IL5, IL6, LCN2, MAP3K7, MAPK1, MAPK14, MMP1, MMP13, MMP3, MMP9, MT-CO2, MUC5AC, MUC5B, NFKB1, NFKBIA, PTGS2, S100A7, S100A8, S100A9, SRSF1, TAB2, TAB3, TBK1, TNF, TNFAIP3, TRADD, TRAF2, TRAF3, TRAF3IP2, TRAF4, TRAF5, TRAF6, USP25

Column: Supplementary_Data3.xlsx-Supplementary_table_3-Table_SIII_Definitions_of_gene_abbreviations_in_Figure_5
Caption: Supporting Data
Genes (71): AKT1, ARHGEF12, BCL10, BCL3, CALM1, CARD9, CASP1, CASP8, CBLB, CCL17, CCL22, CD209, CHUK, CLEC1B, CLEC4D, CLEC4E, CLEC4M, CLEC6A, CLEC7A, CNKSR1, CYLD, EGR2, FCER1G, HRAS, IKBKB, IKBKE, IKBKG, IL10, IL12A, IL17D, IL1B, IL2, IL23A, IL27, IL6, IRF1, IRF9, ITPR1, JUN, KSR1, LSP1, MALT1, MAP3K14, MAPK1, MAPK14, MAPK8, MAPKAPK2, MDM2, NFATC1, NFKB1, NFKB2, NFKBIA, NLRP3, PAK1, PIK3CA, PLCG2, PLK3, PPP3CA, PRKCD, PTGS2, PTPN11, PYCARD, RAF1, RELA, RELB, RHOA, SRC, STAT1, STAT2, SYK, TNF

Column: Supplementary_Data1.xlsx-Supplementary_table_1-Table_SI_Definitions_of_gene_abbreviations_in_Table_II
Caption: <0.05 was selected as the level of significant difference. Gene abbreviations are defined in **Table SI**  Supporting Data
Genes (14): ABHD17A, AREG, C5AR1, CCR1, CXCL2, CXCL8, EGR3, HBEGF, IL1B, NAMPT, OSM, PTGS2, TNFRSF21, TRIB1

Column: ol-20-04-11981.nxml--Gene_symbol
Caption: overlapping DEGs, ten hub DEGs according to the node degree were identified (Fig. 3B; **Table III**)  Ten hub differentially expressed genes shared between the Crohn's disease and breast cancer datasetsCXCL8IL1BEGR1PTGS2EGR2FOSBLOC100129518HBEGFCXCL2PLAUR
Genes (50): ABHD17A, AREG, BAG4, BCL3, C5AR1, CCR1, CCRL2, CD83, CD9, CXCL2, CXCL8, DNAJC3, DSC2, DUSP5, EGR1, EGR2, EGR3, EPB41L3, FOSB, FOSL2, G0S2, GAB2, GABARAPL1, H2BC21, HBEGF, IER3, IFT74, IL1B, MAFB, MARCKS, MPHOSPH8, NAMPT, NFIL3, NR4A2, OSM, PFKFB3, PLAUR, PPP1R15A, PTGS2, PTX3, PVALB, RAB20, RBM41, RGS1, SAMSN1, SGK1, STX11, TIPRL, TNFRSF21, TRIB1

Column: ol-20-04-11981.nxml--Gene
Genes (9): CXCL2, CXCL8, EGR1, EGR2, FOSB, HBEGF, IL1B, PLAUR, PTGS2
